Paper: PMC4299491
Source: Rummagene, which extracts columns of genes from supplementary tables. Genes are given as human symbols even where the study used another organism, and not in the table's order.

Column: msb0010-0733-sd4.xlsx-essential-genes-top12screens-Gene
Caption: FDR of 6–11%. This set comprises 823 genes, which we label total essentials (see **Supplementary Dataset S4**)  Supplementary Dataset S4
Genes (2073): A1CF, AAMP, AASS, ABAT, ABCA3, ABCB7, ABCC6, ABCE1, ABCF1, ABHD3, ABHD5, ABI1, ABI2, ABR, ACAT2, ACER2, ACLY, ACO2, ACOT9, ACTL6A, ACTL7A, ACTR1A, ACTR2, ACTR3, ACTR3B, ACTR5, ACTRT2, ADAM11, ADAM18, ADAM21, ADAM32, ADAM7, ADCK5, ADCY4, ADCY5, ADCYAP1R1, ADD1, ADGRB2, ADGRF1, ADGRF4, ADGRG1, ADGRG4, ADGRL1, ADH4, ADH5, ADI1, ADIPOR1, ADPRM, ADRA1D, ADRA2C, AEBP1, AFAP1L1, AFG3L2, AGMO, AGRN, AHCYL1, AHSP, AIF1L, AIRE, AJAP1, AK3, AKAP8L, ALDH1B1, ALDH5A1, ALDOA, ALDOC, ALG10B, ALK, ALMS1, ALOX12B, ALOX5AP, ALOXE3, ALYREF, AMIGO3, AMN, AMPH, AMT, ANAPC2, ANAPC4, ANK1, ANKMY1, ANKRA2, ANKRD27, ANKRD60, ANKZF1, ANO10, ANTXR1, ANXA6, AP2M1, AP2S1, AP5Z1, APBB1, APLP2, APOBEC3B, APOBEC3F, APOL1, APPBP2, APPL1, AQP12A, AQP5, AQP9, AQR, ARCN1, ARF4, ARG1, ARHGAP11A, ARHGAP27, ARHGAP29, ARHGAP4, ARHGAP45, ARHGAP5, ARHGEF4, ARIH1, ARL2BP, ARL5B, ARL9, ARPP21, ART5, AS3MT, ASB17, ASCL4, ASGR1, ASGR2, ASIC5, ATG101, ATIC, ATMIN, ATP11A, ATP1A1, ATP5F1A, ATP5PD, ATP6V0C, ATP6V0D1, ATP6V1B2, ATP6V1C2, ATXN10, AURKA, AURKB, AVPR2, AZI2, B3GALNT2, B3GALT6, B3GNT5, BAG5, BANF1, BBS7, BCAS2, BCCIP, BCL2L1, BCL2L12, BCL6, BIRC5, BLK, BLOC1S5, BMF, BMP2K, BMP7, BRAP, BRCA1, BRD4, BRIX1, BST2, BTLA, BTN3A2, BTNL9, BUB1B, BUD23, BUD31, C11orf24, C1GALT1C1, C1QB, C1QBP, C1QC, C1orf162, C2orf81, C4orf33, C6orf136, CA2, CA5A, CA7, CACNA1A, CACNA2D3, CACNB3, CACNG7, CALCRL, CALM2, CALML5, CALY, CAMP, CAPN2, CAPN5, CAPZB, CARD6, CARD9, CARM1, CARS1, CARS2, CASP8AP2, CAT, CBFA2T2, CBR4, CC2D1A, CCDC112, CCDC136, CCDC171, CCDC51, CCDC71, CCL22, CCL25, CCN4, CCNB2, CCNB3, CCNG1, CCNK, CCPG1, CCR8, CCT3, CCT4, CCT5, CCT6A, CCT7, CCT8, CD151, CD300LF, CD38, CD3D, CD48, CD59, CD83, CDC27, CDC37, CDC40, CDC42SE2, CDC45, CDC5L, CDC7, CDCP2, CDH11, CDK11B, CDK12, CDK17, CDK2AP2, CDK5RAP3, CDK8, CDK9, CDKL2, CDKL3, CDR2, CDT1, CEACAM21, CEACAM4, CELA1, CELF4, CEND1, CENPC, CEP192, CEP72, CEPT1, CERS6, CFAP418, CFL1, CFLAR, CHAF1B, CHCHD2, CHD2, CHD4, CHERP, CHI3L2, CHMP2A, CHMP3, CHMP6, CHN2, CHP1, CHRNA4, CHTF18, CHTOP, CIAO2B, CIAO3, CILK1, CIP2A, CIRBP, CKAP5, CKMT1B, CLDN18, CLEC12B, CLEC5A, CLK1, CLK2, CLNS1A, CLTC, CLUL1, CMTM3, CMTM4, CMTM6, CMYA5, CNN2, CNNM3, CNOT1, CNOT10, CNOT12, CNOT3, CNOT6, CNOT6L, CNOT9, CNTLN, CNTRL, COBLL1, COG7, COL1A2, COL24A1, COL8A1, COLGALT2, COMP, COPA, COPB1, COPB2, COPE, COPG1, COPS2, COPS3, COPS4, COPS6, COPS8, COPZ1, COQ8B, CORO1B, CORT, COX17, COX7A2, COXFA4L2, CPA4, CPEB2, CPNE1, CPNE4, CPPED1, CPSF1, CPSF2, CPSF3, CPT1B, CPXM1, CPXM2, CREBBP, CRISP3, CRNKL1, CRTAM, CRYBA1, CRYGB, CRYL1, CS, CSE1L, CSGALNACT2, CST5, CTAG2, CTDNEP1, CTDP1, CTDSP2, CTDSPL2, CTNNB1, CTNNBIP1, CTNNBL1, CTR9, CTSA, CTSL, CTSZ, CTU1, CUL4B, CUL7, CUL9, CUX2, CWC22, CWF19L1, CXXC1, CYB561A3, CYP1A1, CYP1A2, CYP21A2, CYP27C1, CYP2D7, CYP2F1, CYTH2, DACH2, DAPK1, DARS1, DBF4, DBP, DCAF1, DCLRE1C, DCTN2, DCTN3, DCTN6, DDB1, DDHD2, DDIT4, DDX17, DDX18, DDX21, DDX23, DDX39B, DDX3X, DDX41, DDX46, DDX49, DDX51, DDX54, DDX56, DEFA4, DEFB119, DEFB4A, DEGS2, DGKD, DGKE, DGKZ, DGUOK, DHDDS, DHX15, DHX30, DHX38, DHX8, DHX9, DIPK1B, DIS3, DISP1, DIXDC1, DKK3, DLD, DLG1, DLG5, DLK2, DLST, DMAC2L, DMC1, DMKN, DMPK, DMRTA2, DNAAF10, DNAJB1, DNAJB6, DNAJC1, DNAJC21, DNAJC4, DNAJC8, DNASE1L3, DNASE2B, DNM2, DNTT, DNTTIP2, DONSON, DPEP1, DPP7, DPY19L4, DPYSL3, DRC9, DRD4, DROSHA, DSC2, DSN1, DTNA, DTYMK, DUOXA2, DUSP16, DUSP7, DUT, DYNC1H1, DYNC1I1, DYNC1I2, DYNC2I1, DYNLRB1, DYNLT3, E2F5, EBNA1BP2, ECM1, ECT2, EEF1A1, EEF2, EFCAB11, EFCAB12, EFTUD2, EGFLAM, EGLN1, EGLN3, EIF1AX, EIF2B2, EIF2B3, EIF2B4, EIF2B5, EIF2S1, EIF2S2, EIF2S3, EIF3A, EIF3B, EIF3C, EIF3D, EIF3E, EIF3F, EIF3G, EIF3H, EIF3I, EIF3M, EIF4A2, EIF4A3, EIF4E3, EIF4EBP1, EIF4G1, EIF5B, EIF6, ELAVL1, ELOA, ELOB, ELOC, ELP3, ELP4, EMG1, EML2, EML4, ENSA, ENTR1, EPB41L4A, EPHA4, EPHA5, EPHB2, EPHB4, EPRS1, ERAP1, ERBB2, ERBIN, ERCC6L, ERF, ERH, ESF1, ESPL1, ESPN, ETF1, ETHE1, ETNK2, ETS2, ETV1, ETV3, EVI2A, EVX2, EXD3, EXOC1, EXOSC10, EXOSC2, EXOSC4, EXOSC5, EXOSC6, EXOSC9, EYA1, EYA2, F2RL3, FABP3, FAM13B, FAM181A, FAM24B, FAM50B, FAM8A1, FANCD2, FANCG, FASLG, FASN, FASTKD4, FATE1, FAU, FBXL7, FBXO17, FBXO6, FBXO9, FBXW2, FBXW4, FCER1G, FCRL5, FDX2, FER, FERMT1, FERMT2, FGF13, FGFBP1, FIG4, FIS1, FKRP, FLT3LG, FLVCR1, FN3KRP, FNDC7, FOS, FOXA3, FOXD3, FOXD4L4, FOXF1, FPR1, FRA10AC1, FRAS1, FRG1, FRMD1, FSCN2, FST, FTSJ3, FUBP1, FUT2, FUT9, FXN, FYN, FYRD1, FZD1, FZD2, FZD4, FZD7, FZD8, GAB1, GABRB1, GABRG1, GADD45B, GAGE2C, GALNT18, GALNT3, GALR1, GAMT, GAR1, GAS1, GATA5, GATA6, GATAD2A, GBF1, GCKR, GDF1, GDF5, GDF9, GDPD1, GEMIN5, GFUS, GGA2, GGA3, GINS1, GINS4, GIT2, GK5, GLE1, GLIPR1, GLIPR1L2, GLP2R, GLYCTK, GLYR1, GMIP, GMPPA, GMPR2, GNA11, GNE, GNG7, GNG8, GNL3, GOT1L1, GPAM, GPATCH1, GPC6, GPD2, GPER1, GPN1, GPN3, GPNMB, GPR101, GPR132, GPR162, GPR17, GPR171, GPR180, GPR31, GPR6, GPS1, GPX4, GRAMD2B, GRB7, GREM1, GRIN1, GRIN2C, GRIN2D, GRM2, GRM5, GRPEL1, GRPEL2, GSPT1, GSR, GTF2B, GTF2E2, GTF2F1, GTF2F2, GTF2IRD2B, GTF3C3, GTF3C4, GTPBP4, H2AC15, H2AC20, H2BC14, H2BC5, H3-3B, HACD3, HACD4, HAL, HAPSTR1, HAUS1, HAUS2, HAUS3, HAUS6, HAUS7, HBA1, HBZ, HCFC1, HCN2, HCRT, HCRTR2, HDIP1, HDX, HEATR1, HEATR9, HEMK2, HES6, HEXIM1, HGFAC, HGS, HIKESHI, HINT3, HKDC1, HLA-C, HLA-DQB1, HLA-DQB2, HLA-DRB3, HLA-G, HMGB1, HMGB3, HMSD, HNF1A, HNRNPA1, HNRNPC, HNRNPD, HNRNPK, HNRNPL, HNRNPM, HNRNPU, HOXA3, HP, HRH1, HSD11B2, HSD17B10, HSD3B2, HSF1, HSFY2, HSP90B1, HSPA5, HSPA9, HSPD1, HSPE1, HSPG2, HTATSF1, HTR2B, HUWE1, HYAL2, HYAL3, HYCC1, IARS2, ID1, IDI1, IFIT1B, IFNA5, IFNAR1, IFNL2, IFT172, IFT25, IGF2BP1, IGFBP2, IGFBP7, IGSF10, IL17RC, IL23R, IMP4, INCENP, INO80, INO80B, INSL4, INTS10, INTS4, INTS7, INTS9, IPO5, IQCC, IQGAP1, IRS4, IRX2, ISCA1, ISCU, ISG20, ISY1, ITGA2, ITGAV, IVL, JAZF1, JMJD6, JMJD7-PLA2G4B, JUP, KARS1, KASH5, KAT2A, KAT6A, KCNC3, KCNE1, KCNJ15, KCNJ5, KCNN3, KCTD11, KCTD3, KDELR3, KDSR, KEAP1, KGD4, KHDRBS2, KHSRP, KICS2, KIDINS220, KIF11, KIF20B, KIF22, KIF23, KIF3A, KIF5A, KIF9, KIR3DL2, KISS1, KIZ, KLF3, KLF5, KLF6, KLHL28, KLK15, KLRC1, KLRC2, KMT2E, KNG1, KNL1, KPNB1, KRAS, KRR1, KRT10, KRT17, KRT24, KRT28, KRT34, KRT4, KRT7, KRT72, KRT81, KRTAP10-11, KRTAP13-1, KRTAP13-3, KSR1, L3MBTL2, LACC1, LAMTOR2, LAMTOR5, LARGE2, LARP1, LARS1, LASP1, LCN10, LCNL1, LENEP, LGR6, LHFPL2, LIAS, LIG1, LILRA2, LILRB2, LMAN1L, LMBR1, LMBR1L, LMOD3, LOXL2, LPCAT2, LPXN, LRFN2, LRIT1, LRRC40, LRRC59, LRRC75B, LRRC8D, LRRFIP1, LRRN3, LRRTM3, LSM2, LSM3, LSM4, LSM5, LSM6, LSM7, LTK, LTN1, LTO1, LUC7L3, LUZP1, LY96, LYVE1, MAB21L3, MAD2L1, MAD2L1BP, MAFG, MAGEC3, MAGED4B, MAGI3, MAGOH, MAK16, MAOA, MAP2K1, MAP2K5, MAP2K7, MAP3K19, MAP3K6, MAP3K7, MAP9, MAPK6, MAPK8, MAPK8IP3, MAPKAP1, MAPKAPK5, MARK1, MARK3, MARVELD2, MAS1L, MASP2, MAT2A, MATN3, MATR3, MAU2, MB, MBD3L2, MBL2, MBP, MC3R, MC4R, MCEE, MCFD2, MCM2, MCM3, MCM4, MCM5, MCM6, MCM9, MCRS1, MDGA2, MDK, MDM2, MDN1, ME3, MECR, MED1, MED14, MED16, MED20, MED22, MED26, MED28, MED30, MED7, MED8, MED9, MEGF6, MELK, METAP2, METTL13, METTL4, MFAP2, MFAP3L, MFN1, MFSD8, MGAT4A, MGAT5B, MICAL1, MICALL2, MIEF1, MINDY3, MIPOL1, MIS18A, MLNR, MMP2, MMP23B, MMS22L, MN1, MNX1, MOB3B, MOB3C, MOCS2, MOG, MOGAT1, MPHOSPH6, MPL, MPP2, MPPED1, MR1, MROH8, MRPL20, MRPL23, MRPL32, MRPL37, MRPL38, MRPL47, MRPS15, MRPS31, MRPS35, MS4A13, MS4A6E, MS4A7, MSANTD3, MTA2, MTCP1, MTMR1, MTMR8, MTNAP1, MTNR1A, MTOR, MTREX, MTSS1, MUC2, MUCL1, MVD, MYBL2, MYC, MYDGF, MYEOV, MYH8, MYH9, MYO18A, MYO1F, MYO3B, MYO9B, MYOM2, MYRIP, N4BP2, N4BP3, NAA10, NAA38, NACA, NAF1, NAGS, NAPA, NAPG, NARS1, NAT10, NAT2, NAV1, NCAPG, NCBP1, NCBP2, NCK2, NCOA5, NCOR2, NDST4, NDUFA1, NDUFA10, NDUFAB1, NDUFB7, NDUFS1, NDUFS7, NDUFV1, NEDD1, NEDD8, NEFL, NELFE, NEU3, NEUROG2, NF1, NFKBIA, NHEJ1, NHP2, NID2, NIFK, NINJ2, NKAP, NKX2-3, NKX2-8, NKX6-1, NLN, NLRP12, NMBR, NMNAT3, NMUR1, NOB1, NOC4L, NOCT, NOL3, NOL6, NOL7, NONO, NOP2, NPAS4, NPPA, NPR1, NPTN, NPTXR, NR1D1, NRBP1, NSA2, NSD1, NSL1, NSMCE3, NSMCE4A, NT5C, NT5C1A, NT5C3A, NTF3, NTRK3, NTSR1, NUCLEOLIN, NUDT12, NUDT14, NUDT21, NUDT4, NUF2, NUGGC, NUP133, NUP155, NUP205, NUP214, NUP43, NUP54, NUP58, NUP62, NUP85, NUP88, NUP93, NUP98, NUS1, NUTF2, NXF1, NXT1, ODAD1, OGDH, OIP5, OPA1, OPN4, OR1E1, OR1E2, OR1L6, OR2G2, OR2J2, OR2T10, OR4K17, OR51T1, OR52B6, OR52L1, OR5W2, OR6B3, ORC1, OSCAR, OVOL2, OXA1L, OXNAD1, OXTR, P2RX4, P4HB, PABPC1, PABPN1, PAF1, PAFAH1B1, PAGE1, PAGE3, PAPOLA, PAPOLB, PAPPA2, PAQR5, PARN, PARS2, PAX1, PAX5, PBX3, PCBP1, PCBP2, PCCA, PCDH1, PCDH12, PCDHA1, PCDHA13, PCDHA7, PCDHAC1, PCLAF, PCNA, PCSK5, PCSK7, PCYOX1L, PCYT2, PDAP1, PDC, PDCD2, PDCD6, PDCD6IP, PDE1B, PDE4B, PDE4DIP, PDILT, PDK2, PDRG1, PDZK1IP1, PELI3, PELP1, PEX3, PEX6, PFDN2, PFDN4, PFKFB1, PFN1, PFN4, PGAM2, PGAP4, PGLYRP4, PGPEP1, PHB1, PHB2, PHF21B, PHF3, PHF5A, PHLDB2, PHTF2, PIGM, PIK3C2G, PIK3R4, PIN4, PITPNM2, PJA1, PKD2, PKDCC, PKIB, PKLR, PKN2, PLA2G1B, PLA2G2D, PLA2G4D, PLAAT1, PLAGL1, PLD3, PLD5, PLEKHG1, PLG, PLK1, PLPP6, PLPPR1, PLPPR2, PLRG1, PLSCR2, PLXNB3, PMF1, PNCK, PNLIPRP2, PNN, PNPLA4, PNPLA5, PNPO, PODN, PODNL1, POFUT1, POLA1, POLD1, POLD2, POLE, POLE2, POLK, POLL, POLR1A, POLR1B, POLR2A, POLR2B, POLR2C, POLR2D, POLR2E, POLR2F, POLR2G, POLR2H, POLR2I, POLR2J, POLR2J2, POLR2K, POLR2L, POLR3A, POLR3K, POLRMT, POMGNT2, POP5, POTEM, POU6F1, PPA1, PPAN, PPARD, PPCDC, PPIE, PPL, PPP1R10, PPP1R12A, PPP1R14B, PPP1R15A, PPP1R15B, PPP1R1B, PPP1R26, PPP1R7, PPP2R1A, PPP2R2D, PPP4C, PPP5C, PPP6R3, PPWD1, PRCC, PRDM12, PRDM16, PRDM2, PRDX1, PRDX4, PREB, PRKAA2, PRKAB2, PRKACA, PRKCQ, PRKDC, PRKRA, PRMT1, PRMT3, PRMT5, PRMT7, PROCR, PRPF18, PRPF19, PRPF3, PRPF31, PRPF38A, PRPF6, PRPF8, PRRC2C, PRSS12, PRSS21, PRSS36, PRSS41, PRSS48, PRSS8, PRUNE1, PSMA1, PSMA2, PSMA3, PSMA4, PSMA5, PSMA6, PSMA7, PSMB1, PSMB2, PSMB3, PSMB4, PSMB5, PSMB6, PSMB7, PSMC1, PSMC2, PSMC3, PSMC4, PSMC5, PSMD1, PSMD11, PSMD12, PSMD13, PSMD14, PSMD2, PSMD3, PSMD4, PSMD6, PSMD7, PSMD8, PSMG1, PSTPIP2, PTBP3, PTCD3, PTCH2, PTDSS2, PTEN, PTGDR2, PTK7, PTMS, PTPA, PTPMT1, PTPN1, PTPN22, PTPN23, PTPN9, PTPRC, PTPRCAP, PTPRF, PTPRH, PTPRM, PUF60, PVALB, PXK, PYCR1, PYGB, QTRT1, RAB18, RAB20, RAB33A, RAB3IP, RAB40AL, RAB5A, RAB6A, RABEP1, RABGGTA, RABL2A, RAC1, RACGAP1, RACK1, RAD17, RAD21, RAD51, RAD52, RALGPS1, RAN, RANBP1, RANBP2, RANGRF, RARRES2, RARS1, RASAL3, RASD1, RASGEF1B, RASL10A, RASL11B, RASSF1, RASSF2, RBL1, RBM10, RBM12, RBM12B, RBM14, RBM17, RBM22, RBM25, RBM28, RBM39, RBM47, RBM5, RBMX, RBMXL1, RBP2, RBPJ, RCE1, RCHY1, RCOR2, RELN, RERG, REXO2, RFC1, RFC2, RFC3, RFC4, RFC5, RFTN1, RGS17, RGS18, RGS19, RGS9BP, RHBDL1, RHD, RHEB, RHOB, RHOF, RHOT2, RILPL2, RINT1, RIOK2, RNASE2, RND2, RNF113B, RNF135, RNF150, RNF166, RNF180, RNF39, RNGTT, RNPS1, RPA1, RPA2, RPA3, RPAP1, RPE65, RPF2, RPIA, RPL10, RPL10A, RPL11, RPL12, RPL13, RPL13A, RPL14, RPL15, RPL17, RPL18, RPL18A, RPL19, RPL21, RPL23, RPL23A, RPL24, RPL26, RPL27, RPL28, RPL3, RPL30, RPL31, RPL32, RPL34, RPL35, RPL35A, RPL36, RPL36AL, RPL37, RPL37A, RPL38, RPL39, RPL39L, RPL4, RPL5, RPL6, RPL7, RPL7A, RPL8, RPL9, RPLP0, RPLP1, RPLP2, RPN2, RPP30, RPP38, RPP40, RPS10, RPS11, RPS12, RPS13, RPS14, RPS15, RPS15A, RPS16, RPS17, RPS18, RPS19, RPS2, RPS20, RPS21, RPS23, RPS24, RPS25, RPS26, RPS27, RPS27A, RPS28, RPS29, RPS3, RPS3A, RPS4X, RPS5, RPS6, RPS6KA4, RPS7, RPS8, RPS9, RPSA, RPSA2, RPTOR, RRM1, RRM2, RRP12, RRS1, RS1, RSAD2, RSBN1L, RSL24D1, RSPRY1, RTF1, RTN4RL2, RUBCN, RUFY1, RUVBL1, RUVBL2, RWDD1, RXFP1, RXRG, S100A2, SAMD4B, SAMM50, SAP18, SAPCD2, SARNP, SART3, SBDS, SBF2, SBNO1, SCAND1, SCAP, SCARF1, SCARF2, SCD, SCRT1, SCYL3, SDAD1, SDHA, SDR9C7, SEC24B, SEC61A1, SELENOK, SEMA4G, SEMA6B, SEMG2, SERPINA12, SERPINA5, SERPINA6, SERPINB13, SERPINB2, SERPINB5, SERPINB6, SERPINB8, SERPINB9, SERPINC1, SERPIND1, SERPINF1, SERPINI1, SET, SF3A1, SF3A2, SF3A3, SF3B1, SF3B2, SF3B3, SF3B4, SF3B5, SF3B6, SFPQ, SFTPB, SFTPC, SFXN4, SGCE, SGCG, SGIP1, SH2D1A, SH2D2A, SH3RF1, SHC4, SHMT1, SIAH2, SIRPD, SIX5, SKA2, SKAP1, SKIC8, SKP1, SLA2, SLC12A1, SLC12A2, SLC16A8, SLC17A9, SLC22A11, SLC22A13, SLC22A3, SLC25A15, SLC25A18, SLC25A20, SLC25A23, SLC25A28, SLC26A5, SLC2A11, SLC31A1, SLC35C1, SLC35F3, SLC36A1, SLC37A4, SLC38A7, SLC38A9, SLC4A8, SLC5A2, SLC6A1, SLC6A11, SLC7A2, SLIRP, SLITRK5, SLPI, SLU7, SMARCA4, SMARCB1, SMARCC1, SMARCE1, SMC1A, SMC2, SMC3, SMC4, SMC5, SMCO4, SMDT1, SMG1, SMIM3, SMN1, SMN2, SMNDC1, SMU1, SNAI3, SNAPC1, SNRNP200, SNRNP27, SNRNP35, SNRNP70, SNRPA1, SNRPB, SNRPB2, SNRPD1, SNRPD2, SNRPD3, SNRPE, SNRPF, SNRPG, SNRPN, SNU13, SNUPN, SNURF, SNW1, SNX4, SNX6, SOD1, SON, SORBS2, SOX13, SOX30, SOX8, SP6, SP8, SPAG7, SPATA31D4, SPATA45, SPATS1, SPATS2L, SPIB, SPINT2, SPMIP6, SPON1, SPOUT1, SPRED1, SPRY1, SPRY3, SQOR, SRBD1, SRCAP, SRFBP1, SRGAP3, SRGN, SRP54, SRP9, SRPRA, SRRT, SRSF1, SRSF11, SRSF2, SRSF3, SRY, SS18, SSR1, SSRP1, SSU72, SSX5, ST8SIA2, ST8SIA6, STAG2, STARD3NL, STAT2, STIL, STK16, STK26, STK3, STRBP, STRN, STX16, STX1A, STX3, STX4, STXBP3, SUB1, SUGT1, SUMO2, SUOX, SUPT16H, SUPT5H, SUPT6H, SUPV3L1, SVIL, SYF2, SYMPK, SYNGR1, SYT7, TAAR8, TACC3, TACR2, TADA2A, TAF1, TAF2, TAF4B, TAF7, TAS2R14, TAS2R20, TAS2R38, TBC1D16, TBC1D25, TBC1D3C, TBC1D3H, TBCD, TBCE, TCERG1, TCOF1, TCP1, TCTN3, TDO2, TDRD12, TDRD3, TEKT2, TEKT5, TESC, TEX11, TEX28, TFB1M, TFEB, TFIP11, THAP3, THBS2, THOC2, THOC3, THOC6, THOC7, THOP1, TIGD2, TIGD6, TIMELESS, TIMM10, TIMM9, TIMMDC1, TIMP1, TIMP2, TJP2, TLE1, TLN1, TLR5, TLR9, TLX3, TM4SF18, TM4SF19, TM7SF2, TMC6, TMCC2, TMED2, TMED3, TMED7, TMEM126B, TMEM144, TMEM147, TMEM164, TMEM192, TMEM259, TMEM33, TMEM79, TMEM87B, TMOD1, TMOD3, TMPPE, TMPRSS12, TMPRSS6, TMPRSS9, TNFRSF10D, TNFRSF18, TNFSF15, TNNI2, TOB1, TOM1, TOMM40, TOMM70, TOP1, TOPBP1, TP63, TPH2, TPM3, TPR, TRAF1, TRAPPC13, TREML1, TRIAP1, TRIM10, TRIM11, TRIM14, TRIM2, TRIM29, TRIM33, TRIM39, TRIM40, TRIM55, TRIP13, TRIP6, TRIR, TRO, TRPC1, TRPC4AP, TRPM7, TRPV6, TRRAP, TSC22D4, TSFM, TSG101, TSLIG1, TSPAN17, TSPYL5, TTBK2, TTC17, TTK, TTLL1, TTLL2, TUBA1B, TUBA1C, TUBA3D, TUBB, TUBB4B, TUBD1, TUBG1, TUBGCP2, TUBGCP3, TUBGCP4, TULP1, TVP23A, TXN, TXNL4A, TYMS, U2AF1, U2AF2, U2SURP, UBA1, UBA2, UBA52, UBA6, UBAP2L, UBB, UBC, UBE2D1, UBL4A, UBL5, UBN1, UBQLNL, UBR4, UBR5, UFC1, UFD1, UFSP2, UGT1A10, UGT1A6, UGT2B10, UGT2B17, ULK3, UNC13B, UPK1A, UQCRC1, UQCRQ, URGCP, URI1, UROD, USE1, USP1, USP17L4, USP17L7, USP39, USP5, USP8, USP9X, UTP11, UTP14A, UTP15, UTP18, UTP20, UTP4, UTP6, UXT, VAMP7, VARS1, VCP, VDAC1, VEGFD, VIL1, VPS28, VPS35L, VPS36, VPS41, VPS54, VTA1, VWCE, VXN, WASHC1, WBP11, WDR12, WDR13, WDR36, WDR48, WDR49, WDR5, WDR77, WDR82, WDR83, WDR86, WDR87, WDR93, WIPI1, WRAP53, WWOX, XAB2, XAGE5, XBP1, XCL2, XPO1, XRCC3, XRCC6, XXYLT1, XYLT1, YARS1, YARS2, YY1, ZAN, ZBTB11, ZBTB39, ZBTB4, ZBTB45, ZBTB48, ZC2HC1C, ZC3H13, ZC3H15, ZC3H18, ZCCHC2, ZCCHC9, ZFAND5, ZFC3H1, ZFP36L1, ZFP37, ZFP42, ZFR, ZFX, ZMAT2, ZMAT5, ZNF136, ZNF155, ZNF207, ZNF211, ZNF223, ZNF225, ZNF250, ZNF296, ZNF382, ZNF431, ZNF44, ZNF445, ZNF454, ZNF483, ZNF524, ZNF557, ZNF559, ZNF579, ZNF580, ZNF606, ZNF614, ZNF628, ZNF671, ZNF672, ZNF676, ZNF74, ZNF764, ZNF785, ZNF793, ZNF839, ZNG1B, ZNRF2, ZWINT, ZYG11A

Column: msb0010-0733-sd1.xlsx-ReferenceSets-SeedEssentials-Matrix1
Caption: Supplementary Dataset S1
Genes (147): ACTR1A, AQR, ARCN1, BRIX1, CCT3, CCT4, CCT7, CCT8, CDC5L, CDK11B, CDK17, CHMP2A, CILK1, CLTC, COPB1, COPS2, COPZ1, DDX51, DYNC1H1, EEF2, EFTUD2, EIF2S2, EIF3A, EIF3B, EIF3C, EIF3D, EIF3F, EIF3G, EIF3H, EIF3I, EIF4A3, EIF5B, ETF1, FTSJ3, GRPEL2, HEATR1, HNRNPC, HNRNPM, HNRNPU, INTS9, KARS1, KPNB1, KRAS, LSM3, LSM4, LSM6, LUC7L3, MYDGF, NACA, NAPA, NUP93, NUP98, PAPOLA, PELP1, PHB1, PHF5A, POLR2A, POLR2D, POLR2I, POLR2K, PRKAB2, PRPF18, PRPF19, PRPF31, PSMA1, PSMA2, PSMA3, PSMB2, PSMB3, PSMC4, PSMD1, PSMD11, PSMD6, PSMD7, RAN, RANGRF, RBM17, RFC4, RINT1, RPA1, RPA2, RPL10, RPL10A, RPL11, RPL12, RPL13, RPL13A, RPL14, RPL18, RPL18A, RPL23, RPL26, RPL27, RPL31, RPL32, RPL34, RPL35A, RPL36, RPL37, RPL37A, RPL4, RPL5, RPL6, RPL7, RPL7A, RPLP0, RPLP2, RPN2, RPS11, RPS13, RPS14, RPS15A, RPS17, RPS24, RPS26, RPS27A, RPS3A, RPS7, RPS9, RPSA, RPTOR, RRM1, RUVBL2, SDAD1, SF3A1, SF3A2, SF3B3, SF3B4, SF3B5, SFPQ, SNRNP200, SNRNP70, SNRPD1, SNRPD2, SNRPE, SUPT5H, TAF2, TUBA1B, TUBB, TUBGCP3, U2AF1, U2AF2, USP39, VCP, WDR5, XRCC6, YY1

Column: msb0010-0733-sd1.xlsx-ReferenceSets-SeedEssentials-Matrix2
Caption: Supplementary Dataset S1
Genes (138): ACTR1A, AQR, ARCN1, CCT3, CCT4, CCT7, CDK17, CHMP2A, CLTC, COPB1, COPB2, COPS6, COPZ1, DDX51, DYNC1H1, EEF2, EFTUD2, EIF2S2, EIF3A, EIF3B, EIF3C, EIF3D, EIF3F, EIF3G, EIF3H, EIF3I, EIF4A3, EIF5B, ETF1, FTSJ3, GEMIN5, HEATR1, HNRNPC, HNRNPM, HNRNPU, IARS2, INTS9, KARS1, KPNB1, LSM3, LSM4, MED14, MRPS35, MYDGF, NACA, NAPA, NUP93, NUP98, NXF1, PAPOLA, PELP1, PFDN2, PHB1, PHF5A, POLR2A, POLR2D, POLR2I, PRPF18, PRPF19, PRPF31, PRUNE1, PSMA1, PSMA2, PSMA3, PSMB2, PSMB3, PSMC4, PSMD1, PSMD11, PSMD6, PSMD7, RAN, RBM17, RFC4, RPA1, RPA2, RPL10, RPL10A, RPL11, RPL12, RPL13, RPL13A, RPL14, RPL18, RPL18A, RPL23, RPL26, RPL27, RPL31, RPL32, RPL34, RPL35A, RPL36, RPL37, RPL37A, RPL4, RPL5, RPL6, RPL7, RPL7A, RPLP0, RPLP2, RPN2, RPS11, RPS13, RPS14, RPS15A, RPS17, RPS24, RPS26, RPS27A, RPS3A, RPS7, RPS9, RPSA, RPTOR, RRM1, RUVBL2, SDAD1, SF3A1, SF3B5, SFPQ, SNRNP200, SNRPD1, SNRPD2, SUPT5H, TAF2, TBCD, TUBA1B, TUBB, U2AF1, U2AF2, UBA6, USP39, VCP, VDAC1, WDR5, YY1

Column: msb0010-0733-sd1.xlsx-ReferenceSets-CoreEssentials-24of48screens
Caption: Supplementary Dataset S1
Genes (284): ADCYAP1R1, ADGRG4, ALG10B, ALYREF, AQR, ARCN1, AURKB, BRIX1, BST2, CCNB2, CCNB3, CCT3, CCT4, CCT6A, CCT7, CCT8, CDC40, CDC5L, CDK11B, CDK17, CHD4, CHMP2A, CLTC, CNOT3, COPA, COPB1, COPS2, COPS4, COPS6, COPS8, COPZ1, CPSF1, CSE1L, CTDNEP1, CYP1A2, DAPK1, DDB1, DDX18, DDX46, DDX49, DDX51, DMKN, DNM2, DUOXA2, DYNC1H1, DYNC1I2, DYNC2I1, EEF2, EFTUD2, EIF1AX, EIF2B4, EIF2S2, EIF3A, EIF3B, EIF3C, EIF3D, EIF3F, EIF3G, EIF3I, EIF4A3, EIF4E3, EIF5B, EPHB4, ERCC6L, ERH, ETF1, EVX2, EXOSC10, FLT3LG, FTSJ3, FUT9, GAR1, GFUS, GNL3, GREM1, GRIN1, GTF3C4, HAUS7, HEATR1, HINT3, HNRNPC, HNRNPK, HNRNPM, HNRNPU, HSPA9, HSPE1, HSPG2, HYCC1, IGFBP2, INTS9, ISG20, KARS1, KCNJ5, KICS2, KIZ, KPNB1, LIAS, LSM3, LSM4, LSM5, LSM6, MCM2, MPL, MRPS31, MS4A13, MSANTD3, NACA, NAPA, NAPG, NCOR2, NEDD8, NID2, NOC4L, NUDT21, NUF2, NUP133, NUP205, NUP54, NUP93, NUP98, NXF1, PABPN1, PAPOLA, PAQR5, PELP1, PFDN2, PGLYRP4, PHB1, PHB2, PHF5A, POLA1, POLR2A, POLR2D, POLR2F, POLR2I, POMGNT2, PPP2R1A, PRKAB2, PRPF18, PRPF19, PRPF3, PRPF31, PRPF38A, PRPF8, PRUNE1, PSMA1, PSMA2, PSMA3, PSMA6, PSMB2, PSMB3, PSMC1, PSMC2, PSMC4, PSMD1, PSMD11, PSMD6, PSMD7, PTGDR2, RAN, RBM17, RBM47, RFC4, RILPL2, RPA1, RPA2, RPL10, RPL10A, RPL11, RPL12, RPL13, RPL13A, RPL14, RPL17, RPL18, RPL18A, RPL19, RPL23, RPL23A, RPL24, RPL26, RPL27, RPL3, RPL30, RPL31, RPL32, RPL34, RPL35, RPL35A, RPL36, RPL37, RPL37A, RPL38, RPL4, RPL5, RPL6, RPL7, RPL7A, RPL9, RPLP0, RPLP2, RPN2, RPS11, RPS13, RPS14, RPS15, RPS15A, RPS17, RPS18, RPS19, RPS20, RPS24, RPS26, RPS27, RPS27A, RPS28, RPS29, RPS3, RPS3A, RPS4X, RPS5, RPS6, RPS7, RPS8, RPS9, RPSA, RRM1, RUVBL1, RUVBL2, SDAD1, SF3A1, SF3A2, SF3B1, SF3B2, SF3B3, SF3B4, SF3B5, SFPQ, SKAP1, SKIC8, SLC22A3, SMC2, SMC3, SNRNP200, SNRNP27, SNRPD1, SNRPD2, SNRPE, SNRPG, SNU13, SPINT2, SRCAP, SRFBP1, SRSF1, SRSF3, SUPT5H, SUPT6H, SUPV3L1, TEKT2, TEX11, TFIP11, THOP1, TIMM10, TLR9, TRIP13, TUBA1B, TUBA1C, TUBGCP2, U2AF1, U2AF2, UBA1, USP17L4, USP39, VCP, VPS28, WDR12, WDR86, XAB2, XPO1, YY1, ZAN, ZBTB48, ZC3H13, ZNF207

Column: msb0010-0733-sd1.xlsx-ReferenceSets-ConstitutiveCoreEssentials_CCE
Caption: Supplementary Dataset S1
Genes (215): ALYREF, AQR, ARCN1, BRIX1, CCT3, CCT4, CCT6A, CCT7, CCT8, CDC40, CDC5L, CDK17, CHD4, CHMP2A, CLTC, COPA, COPB1, COPS2, COPS4, COPS6, COPS8, COPZ1, CSE1L, CTDNEP1, DDB1, DDX18, DDX46, DDX49, DDX51, DNM2, DYNC1H1, DYNC1I2, DYNC2I1, EEF2, EFTUD2, EIF1AX, EIF2B4, EIF2S2, EIF3A, EIF3B, EIF3C, EIF3D, EIF3F, EIF3G, EIF3I, EIF4A3, EIF5B, ERH, ETF1, EXOSC10, FTSJ3, GAR1, GFUS, GNL3, GTF3C4, HAUS7, HEATR1, HNRNPC, HNRNPK, HNRNPM, HNRNPU, HSPA9, HSPE1, INTS9, KARS1, KICS2, KPNB1, LIAS, LSM4, LSM6, MRPS31, MSANTD3, NACA, NAPA, NAPG, NEDD8, NUDT21, NUP133, NUP205, NUP54, NUP93, NUP98, NXF1, PABPN1, PAPOLA, PFDN2, PHB1, PHB2, PHF5A, POLR2D, POLR2F, POLR2I, PPP2R1A, PRKAB2, PRPF18, PRPF19, PRPF3, PRPF31, PRPF38A, PRPF8, PRUNE1, PSMA1, PSMA2, PSMA3, PSMA6, PSMB2, PSMB3, PSMC1, PSMC2, PSMC4, PSMD1, PSMD11, PSMD7, RAN, RBM17, RILPL2, RPA1, RPA2, RPL10, RPL10A, RPL11, RPL12, RPL13, RPL13A, RPL14, RPL18, RPL18A, RPL19, RPL23A, RPL24, RPL26, RPL27, RPL3, RPL30, RPL31, RPL32, RPL34, RPL35, RPL35A, RPL36, RPL37, RPL37A, RPL38, RPL4, RPL5, RPL6, RPL7, RPL7A, RPLP0, RPLP2, RPN2, RPS11, RPS13, RPS14, RPS15, RPS15A, RPS17, RPS18, RPS19, RPS20, RPS24, RPS26, RPS27A, RPS3, RPS3A, RPS4X, RPS5, RPS6, RPS7, RPS8, RPS9, RPSA, RRM1, RUVBL1, RUVBL2, SDAD1, SF3A1, SF3A2, SF3B1, SF3B2, SF3B3, SF3B4, SF3B5, SFPQ, SKIC8, SMC3, SNRNP200, SNRNP27, SNRPD1, SNRPD2, SNU13, SRCAP, SRFBP1, SRSF1, SRSF3, SUPT5H, SUPT6H, SUPV3L1, TFIP11, THOP1, TIMM10, TUBA1B, TUBGCP2, U2AF1, U2AF2, UBA1, USP39, VCP, WDR12, XAB2, XPO1, YY1, ZBTB48, ZC3H13, ZNF207

Column: msb0010-0733-sd1.xlsx-ReferenceSets-Nonessential_Genes_NE
Caption: Supplementary Dataset S1
Genes (900): ABCG8, ACCSL, ACTL7A, ACTL7B, ACTL9, ACTRT1, ADAD1, ADAM18, ADAM2, ADAM20, ADAM30, ADGRD2, ADGRG7, ADH7, AFM, AICDA, AIPL1, ALPG, ALPI, ALX3, AMELX, ANKRD30A, ANKRD60, ANTXRL, APOA4, APOBEC1, APOF, AQP12A, AQP8, ARGFX, ART1, ASB17, ASIC5, ASZ1, ATOH1, ATP4B, ATP6V1G3, AWAT1, AWAT2, B3GNT6, BANF2, BARHL1, BEND2, BHLHE23, BMP10, BMP15, BPIFA1, BPIFA3, BPIFB3, BPIFB6, BPIFC, BPY2, BRDT, BSND, C10orf120, C10orf53, C16orf78, C17orf78, C1orf146, C20orf173, C20orf203, C8A, C8B, CABP2, CABP5, CABS1, CACNG2, CACNG3, CACNG5, CATSPER4, CBLL2, CCDC172, CCDC83, CCKAR, CCL1, CCT8L2, CD200R1L, CDCP2, CDX2, CDX4, CDY1, CDY1B, CDY2A, CDY2B, CEACAM7, CELA2A, CELA3A, CELA3B, CER1, CETN1, CFHR2, CFHR5, CHAT, CHRNA6, CHRNB3, CLCA1, CLDN17, CLEC2A, CLEC3A, CLEC6A, CLRN1, CNBD1, CNGA2, CNGB3, CNPY1, CNTNAP5, COL20A1, COX7B2, CPXCR1, CRNN, CRX, CRYGB, CSH1, CSHL1, CSN2, CSN3, CST11, CST4, CST5, CST8, CST9, CST9L, CSTL1, CT45A2, CT45A5, CT47A11, CTCFL, CTRB1, CXorf66, CYLC2, CYP11B1, CYP11B2, CYP26C1, CYP2A13, CYP2C19, CYP4A22, CYP4F8, CYP7A1, DAZ1, DAZ2, DAZ3, DAZ4, DAZL, DCAF4L2, DCAF8L1, DCANP1, DDI1, DDX4, DEFA5, DEFA6, DEFB103B, DEFB104A, DEFB106A, DEFB107A, DEFB118, DEFB123, DEFB126, DEFB127, DEFB129, DGAT2L6, DGKK, DMP1, DMRT1, DMRTB1, DMRTC2, DPRX, DRD3, DRGX, DSG4, DSPP, DTX2, DUSP21, DUX4, DUXA, DYNAP, EFCAB3, EGR4, ELOA2, ENTHD1, ESX1, EVX1, F13B, F9, FABP2, FAM47A, FAM47B, FAM47C, FCRL4, FEZF1, FEZF2, FFAR1, FGF3, FGF4, FGF6, FIGLA, FLG2, FMR1NB, FNDC7, FNDC9, FOXB1, FOXB2, FOXD4L3, FOXD4L4, FOXE3, FOXN1, FOXR1, FRG2, FRMD7, FSCB, FUT5, FUT9, G6PC1, GABRA1, GABRA6, GAGE1, GAGE2C, GALNTL5, GALR1, GALR3, GARIN3, GARIN4, GARIN6, GBP7, GCG, GCM2, GDF2, GFRA4, GFRAL, GH2, GHRH, GHSR, GJA10, GJA8, GK2, GKN2, GLRA1, GLRA2, GLT6D1, GML, GOLGA6L2, GOT1L1, GPR101, GPR119, GPR139, GPR148, GPR151, GPR152, GPR26, GPR31, GPR32, GPR45, GPR50, GPR52, GPR78, GPRC6A, GPX5, GPX6, GRK1, GRM4, GRM5, GRM6, GSC2, GSTA5, GSX1, GSX2, GUCA2A, GUCY2F, H1-8, H2AC1, H2BC1, H2BW1, H2BW2, H4C7, HAO1, HCRTR2, HDGFL1, HHLA1, HMX1, HOXB1, HOXD12, HRG, HRH3, HSFY1, HSFY2, HTN3, HTR1A, HTR2C, HTR3C, HTR3D, HTR3E, HTR5A, HTR6, IAPP, IFIT1B, IFNA10, IFNA14, IFNA16, IFNA17, IFNA2, IFNA21, IFNA4, IFNA5, IFNA6, IFNA7, IFNA8, IFNB1, IFNK, IFNL1, IFNL2, IFNL3, IFNW1, IL12B, IL13, IL17A, IL17F, IL21, IL22, IL25, IL26, IL3, IL31, IL36A, IL36B, IL36RN, IL38, IL9, INS, INSL5, INSL6, INSM2, INSRR, IQCF1, IRGC, ISX, ITIH6, IZUMO2, KASH5, KCNA10, KCNB2, KCNG4, KCNK10, KCNK16, KCNK18, KCNV1, KHDC3L, KIF2B, KIR2DL1, KIR3DL3, KLK12, KLK9, KRT2, KRT25, KRT26, KRT28, KRT33A, KRT35, KRT36, KRT37, KRT38, KRT40, KRT71, KRT73, KRT74, KRT75, KRT76, KRT77, KRT78, KRT82, KRT84, KRT85, KRT86, KRT9, KRTAP1-1, KRTAP10-1, KRTAP10-10, KRTAP10-11, KRTAP10-12, KRTAP10-2, KRTAP10-4, KRTAP10-5, KRTAP10-6, KRTAP10-7, KRTAP10-8, KRTAP10-9, KRTAP11-1, KRTAP13-1, KRTAP13-2, KRTAP13-3, KRTAP13-4, KRTAP15-1, KRTAP17-1, KRTAP19-3, KRTAP23-1, KRTAP26-1, KRTAP3-2, KRTAP4-11, KRTAP4-12, KRTAP4-2, KRTAP4-4, KRTAP4-7, KRTAP5-2, KRTAP9-2, KRTAP9-3, KRTAP9-4, LALBA, LBX1, LCN9, LCT, LGALS13, LGALS14, LHFPL5, LHX3, LHX5, LIM2, LIN28A, LIPM, LRIT1, LRIT2, LRRC10, LUZP4, LYZL1, LYZL2, LYZL6, MAGEA10, MAGEA11, MAGEB1, MAGEB10, MAGEB18, MAGEB3, MAGEB4, MAGEC3, MAS1, MAS1L, MBD3L1, MBD3L2, MBL2, MC2R, MC3R, MC5R, MEP1A, MEP1B, MEPE, MFRP, MMD2, MMP20, MMP21, MMP26, MMP27, MOGAT3, MORC1, MRGPRD, MRGPRX1, MRGPRX2, MRGPRX4, MS4A10, MS4A13, MS4A5, MSGN1, MT1B, MTNR1B, MUC17, MUC7, MUCL3, MYBPC3, MYF5, NANOGNB, NANOS2, NCR2, NDST4, NEBL, NEUROD2, NEUROD4, NEUROD6, NEUROG1, NKX2-1, NKX2-2, NLRP4, NLRP5, NLRP8, NLRP9, NMS, NOBOX, NOTO, NOX3, NPFFR1, NPHS2, NPSR1, NPVF, NR2E1, NUTM1, NYX, OC90, OLIG2, OLIG3, OOSP2, OPALIN, OPN1LW, OPN5, OR10A2, OR10A4, OR10A5, OR10H1, OR10H2, OR10H3, OR10J1, OR10R2, OR10S1, OR10X1, OR10Z1, OR11A1, OR12D2, OR12D3, OR13C3, OR13D1, OR14A16, OR1A1, OR1A2, OR1B1, OR1D2, OR1E1, OR1E2, OR1G1, OR1L6, OR1N2, OR1S1, OR1S2, OR2AK2, OR2AT4, OR2C1, OR2C3, OR2D2, OR2D3, OR2F1, OR2G2, OR2G3, OR2H1, OR2J2, OR2L3, OR2T1, OR2T10, OR2T12, OR2T2, OR2T27, OR2T33, OR2T4, OR2T5, OR2W1, OR3A1, OR3A2, OR3A3, OR4C11, OR4C3, OR4D1, OR4D10, OR4D11, OR4D9, OR4K17, OR51B6, OR51D1, OR51F2, OR51T1, OR51V1, OR52A1, OR52A5, OR52B2, OR52B6, OR52E8, OR52I2, OR52K2, OR52L1, OR52M1, OR52R1, OR52W1, OR56A1, OR56A4, OR56B1, OR5AU1, OR5C1, OR5I1, OR5M1, OR5M10, OR5P2, OR5P3, OR5T1, OR5T2, OR5T3, OR5V1, OR5W2, OR6A2, OR6K6, OR6S1, OR6V1, OR7A17, OR7C2, OR7D4, OR7G2, OR8A1, OR8B8, OR8G5, OR8U1, OR8U3, OR9Q2, OTOP1, OTOP3, OTOR, OTP, OTUD6A, OTX2, PAGE3, PANX3, PASD1, PAX1, PAX4, PBOV1, PCARE, PDCL2, PDE6H, PDILT, PDX1, PDYN, PGK2, PGLYRP2, PGLYRP3, PIWIL1, PIWIL3, PKD1L3, PLA2G2E, PLA2G2F, PLA2G4E, PNLIP, PNLIPRP1, PNLIPRP2, PNPLA5, POM121L12, POTEA, POTED, POTEG, POTEH, POU3F4, POU4F2, POU4F3, POU5F2, PPP3R2, PRAMEF1, PRAMEF19, PRAMEF2, PRAMEF4, PRAMEF7, PRB1, PRB4, PRDM13, PRDM14, PRDM7, PRDM9, PRG3, PRLH, PRLHR, PROP1, PRR27, PRSS33, PRSS37, PRSS38, PRSS41, PRSS55, PRSS58, PRY2, PSKH2, PTF1A, RAX, RAX2, RBM46, RBMXL2, RBMY1A1, RBMY1B, RBMY1D, RBMY1E, RBMY1F, RBMY1J, RBP3, RBPJL, RD3, RDH8, REDIC1, REG3A, RESP18, RETNLB, RFPL3, RFPL4B, RFX6, RHO, RHOXF2, RNASE10, RNASE11, RNASE12, RNASE13, RNASE8, RNASE9, RND2, RNF113B, RNF17, RP1, RP1L1, RPE65, RPTN, RS1, RTL4, RTP1, RTP2, RXFP2, RXFP3, S100A7A, S100G, SAGE1, SAMD7, SAXO5, SCGB1D1, SCN10A, SCP2D1, SCRT2, SDR9C7, SEC14L3, SEMG2, SERPINA12, SERPINA7, SERPINA9, SERPINB12, SHCBP1L, SHOX, SI, SIGLECL1, SIX6, SLC10A2, SLC13A1, SLC17A2, SLC17A6, SLC18A3, SLC22A12, SLC22A13, SLC22A24, SLC22A25, SLC22A6, SLC22A8, SLC22A9, SLC25A2, SLC25A31, SLC2A2, SLC2A7, SLC32A1, SLC34A1, SLC36A3, SLC39A12, SLC6A18, SLC6A5, SLC6A7, SLC7A13, SLCO1B1, SLCO6A1, SLITRK1, SLITRK2, SOHLH1, SOX1, SOX14, SP8, SPACA1, SPACA5, SPACA7, SPATA16, SPATA21, SPATA31A7, SPATA31D1, SPATA32, SPEM1, SPINK14, SPO11, SPPL2C, SPRR4, SSTR4, SSX3, SSX5, SSX7, STATH, STPG4, SULT6B1, SUN5, TAAR1, TAAR2, TAAR5, TAAR6, TAAR8, TAAR9, TAS1R2, TAS2R1, TAS2R13, TAS2R16, TAS2R39, TAS2R40, TAS2R41, TAS2R42, TAS2R43, TAS2R46, TAS2R50, TAS2R60, TAS2R7, TAS2R8, TAS2R9, TBC1D21, TBL1Y, TBPL2, TBR1, TBX10, TBXT, TCHHL1, TEDDM1, TEX101, TEX13A, TEX28, TEX44, TEX55, TFAP2D, TFDP3, TGIF2LX, TGIF2LY, TGM6, TKTL2, TLX1, TMEM132D, TMEM174, TMEM207, TMEM225, TMIGD1, TMPRSS11A, TMPRSS11B, TMPRSS11F, TMPRSS12, TMPRSS15, TNR, TPD52L3, TPH2, TPRX1, TPTE, TREML4, TRHR, TRIM40, TRIM42, TRIM43, TRIM48, TRIM49, TRIM51, TRIM60, TRIM67, TRIML1, TRPC5, TRPC7, TRPM1, TRPV5, TSBP1, TSGA13, TSHB, TSPAN16, TSPO2, TSPY1, TSPYL6, TSSK1B, TSSK2, TXNDC8, TYR, UBQLN3, UMOD, UROC1, USP17L2, USP26, USP29, UTS2R, VAX1, VCX3A, VHLL, VN1R2, VN1R4, VN1R5, VPREB1, VRTN, VSX2, WFDC10A, WFDC11, WFDC9, XAGE2, XAGE5, XKR7, ZAN, ZCCHC13, ZG16, ZIC3, ZIM3, ZNF648, ZNF679, ZNF804B, ZNRF4, ZP2, ZP4, ZSWIM2
